Paper: PMC8480281 (part 2 of 2)
Source: Rummagene, which extracts columns of genes from supplementary tables. Genes are given as human symbols even where the study used another organism, and not in the table's order.

Column: mmc3.xlsx-Table_S3-Unnamed_7
Genes (411): ABCC4, ABI2, ABLIM1, ABLIM3, ACAD8, ACSBG2, ACTA2, ACTL7B, ACTN4, ADAM17, ADD3, ADGRE1, ADGRV1, AFAP1, AFAP1L1, AFAP1L2, AIM2, AK2, AKAP13, ANKS1A, ANO6, ANTXRL, APCDD1, APOBEC3A, ARHGAP24, ARHGAP25, ARID2, ARL5C, ARL9, ARMC2, ARRDC3, ATXN1, AUH, AZIN2, B3GLCT, BACH1, BBS12, BBX, BCL11A, BCL2, BCL2L14, BCL6, BMERB1, BMP10, BORCS5, BRAF, BRF2, BTLA, BUD23, C17orf67, C1GALT1, C1QL2, CA8, CACNA2D1, CAMKMT, CAPN12, CASP2, CASP8, CBX6, CCZ1B, CD1C, CD200, CD276, CD28, CD44, CD47, CD5L, CD82, CDA, CDH10, CDK15, CDYL2, CEACAM4, CEACAM7, CENPV, CEP44, CFAP418, CHIC2, CHRNA9, CLCN1, CLDN10, CLEC16A, CLEC2L, CLINT1, CMSS1, CNTN1, CNTNAP2, COL12A1, COL15A1, COL4A1, COL6A1, CP, CPED1, CREB1, CSK, CSMD3, CTSB, CXCR6, CYP4F2, DAD1, DAOA, DBI, DCBLD2, DDI1, DDX20, DENND3, DLX2, DMXL1, DNAJB12, DNAJC5B, DPF1, DRAM1, DTHD1, DUSP1, DUSP16, DYNC2H1, DYNLRB2, EBF1, EDNRB, EED, EFCAB5, EFEMP2, EFNB2, EGFL7, EIF4A3, EMX2, ERG, ERN1, ERRFI1, ETS2, ETV6, EXOC2, EXOC6, EYA3, FAM124A, FAM170A, FAM53B, FANCM, FAT2, FBXO33, FBXW8, FCRL1, FDFT1, FFAR2, FGF12, FGF2, FGGY, FILIP1L, FLT1, FOS, FOXF1, FOXI1, FOXO3, FYCO1, FZD7, GABRG1, GCDH, GDF6, GDNF, GLB1L3, GLI2, GLI3, GLUL, GNAI1, GOT2, GPC5, GPC6, GPR37, HAND2, HDDC2, HEG1, HEY2, HGF, HHEX, HIPK2, HOPX, HPS3, HUS1B, IBTK, ICAM2, ID2, IFI16, IFT57, IGF2R, IL10, IL16, IL1R2, IL31, INHBA, INHBB, INPP5A, INPP5F, IRF2BP2, IRF8, IRS2, ISL1, ITGA6, ITPR1, JCAD, JPH2, JUN, KCND3, KCNRG, KCNS3, KDM8, KHDRBS1, KHDRBS3, KL, KLF12, KLF4, KLF7, KLHL25, KRTDAP, LAPTM5, LCP2, LHPP, LMAN1L, LNX1, LPAR1, LPCAT1, LPIN1, LPP, LRRK2, MAFF, MAGI2, MAP3K5, MAP3K7CL, MAP4K4, MAP7, MAP7D1, MAPK10, MAPKAPK2, MARCO, MARF1, MATN1, MB21D2, MBD3L5, MBNL1, MCHR2, MCMBP, MEF2C, MICAL2, MICU1, MIER2, MIS18BP1, MLLT1, MLXIP, MPRIP, MRPL36, MRPS33, MSMB, MTFR2, MUS81, MUSK, MXI1, MYO16, MYT1L, NEGR1, NFAM1, NKX6-2, NOG, NOTCH1, NRF1, NSRP1, NTNG1, NXNL2, OBI1, OR10H1, OR4E2, OTUD5, P2RY1, PAN3, PCBP3, PDE7A, PDE7B, PDP1, PDS5B, PDZD8, PHLPP1, PICALM, PIGC, PIGL, PIM2, PINK1, PLA2G6, PLD6, PLN, PLPP2, POT1, POU4F1, PRKCQ, PROM1, PRR16, PRSS58, PSAPL1, PTAFR, PTGDR, PTPN22, PXDN, QKI, RAB11FIP1, RAB4A, RAPH1, RASGRP3, RBM26, RBMS3, RDH14, RGCC, RHOH, RNASEH2B, RNF19B, ROBO1, RPL15, RPS6KA4, RRAGD, RSBN1, RXFP2, RXRA, S1PR3, SATB1, SDHAF3, SEPTIN2, SFMBT2, SHROOM3, SIGLEC7, SIGLEC9, SIM1, SIPA1L3, SIX3, SKIC8, SLC12A8, SLC1A2, SLC22A11, SLC35F1, SLC36A1, SLC45A1, SLC45A4, SLCO3A1, SLITRK5, SOCS1, SOCS3, SPRY2, SRSF5, ST3GAL1, ST3GAL6, STAMBPL1, STMND1, STRIP2, STX1A, SUCO, SUMF1, SUSD6, SV2B, SVIL, SYCE2, SYK, TAB2, TAC1, TAPT1, TBC1D21, TBC1D5, TCF12, TCF20, TCP11, TENT5A, TESC, TGFBR1, THRAP3, TLE3, TLNRD1, TMEM131, TMEM132C, TMEM235, TMEM37, TMEM39B, TMEM67, TNFAIP8, TNFRSF19, TNFRSF1B, TNFRSF8, TOMM20, TOX, TOX2, TPK1, TRIB2, TRIM15, TRIM26, TSLIG3A, TSPAN18, UACA, UBE2E1, UBE2J1, UST, VAPA, VAV3, VPS37C, VWA8, WASHC3, WDR5, WDR70, WNT16, YWHAQ, YWHAZ, ZAP70, ZFAT, ZNF280D, ZNF608, ZNF648, ZNF703, ZNF706, ZRANB2

Column: mmc3.xlsx-Table_S3-Unnamed_8
Genes (58): ADGRE2, ADORA2B, ARHGAP27, ARHGEF18, ARL4D, CACNA1C, CDH1, CDH3, CDYL, CLEC2L, CLIC6, CNTN4, COL23A1, CYP2A6, CYSLTR2, DHRS12, DUSP10, ECI2, EGLN2, EQTN, FKBP4, FNDC3A, GAS7, HIPK2, HLX, HPCAL1, IL5RA, IRS2, ITGA4, MAP3K14, MLNR, MYO16, NUAK2, OR10K2, OR7C1, PEX11G, PHYKPL, PRKCD, RCBTB2, RCVRN, REG1B, REG3G, RFLNB, RRM2, RUNX1, SBNO2, SLC15A1, SOHLH2, SPART, STK24, TBC1D26, TEK, TKT, TMCC2, TMEM106A, TMEM272, UBE2E3, VPS53

Column: mmc3.xlsx-Table_S3-Unnamed_9
Genes (163): AKT3, ALDH8A1, AMOTL1, APOD, ARHGAP26, BCL2L14, CARS1, CASR, CD86, CEACAM1, CGAS, CHST4, CMIP, CNIH3, COG2, CXCL17, CYTH1, DAD1, DAPK2, DDX43, DHRS12, DMRT1, DMRT3, DNAH17, DUSP4, DYSF, ECRG4, EPS15L1, ERC2, ETV6, EXT1, F3, FAM163A, FANCL, FNBP1, FOXD4L1, FOXK2, GARIN2, GAS7, GGACT, GOLPH3, GPHN, GYPC, HAAO, HERC1, HOMER3, HOPX, HS6ST3, IARS1, ID2, IRF2BP2, IRS2, ITIH5, IVD, KATNAL1, KCTD12, KCTD4, KLF2, KMT2E, KNSTRN, LEF1, LGALSL, LMO7, MACC1, MARCHF10, ME1, MOSPD1, MPEG1, MRC2, MTMR12, MXD4, MYBBP1A, MYH11, MYO16, NAA20, NCEH1, NCK2, NDE1, NINJ2, NPIPA7, NPIPA8, NR3C1, OR1D5, OR4E2, OR5AN1, OSBPL5, OXGR1, PCCA, PDE9A, PELI1, PFKFB3, PGBD5, PHC2, PIP4K2A, PIWIL4, PLAC1, PLCG2, POU3F1, PPP1R12B, PRKCD, PRKCQ, PSTPIP1, RAB3D, RABL2A, RAP1B, RAP1GAP2, RCVRN, RIN2, RPL34, RPS24, RRAGC, RXRA, SARAF, SATB1, SAXO6, SDCCAG8, SFMBT2, SGK1, SLC39A13, SLC44A3, SPAG6, SPI1, SPINK2, SPNS2, SPTLC1, SRPK2, SUGP2, SULT1A1, SULT1A2, SUSD1, SV2B, SYT2, TARBP1, TAT, TBC1D5, TDRD5, TES, TEX51, TKT, TMEM272, TNFRSF11B, TNFSF10, TPT1, TSPAN16, TSPAN3, UBL3, UGCG, USP20, VPS33B, WDR26, WDR4, WDR45B, WDR5, WNK1, WNT5A, XYLT1, ZFHX3, ZFP36L2, ZFYVE28, ZMIZ1, ZNF414, ZNF638, ZSCAN20

Column: mmc3.xlsx-Table_S3-Unnamed_10
Genes (708): ABCA4, ABCG1, ABHD17A, ABHD3, ABTB1, ACACA, ACBD3, ACR, ACVR1B, ADAM10, ADAMTS7, ADARB1, ADCY7, ADGRG6, ADGRG7, AFAP1, AGK, AGO2, AGPAT3, AGPAT4, AGRN, AGRP, AHI1, AHRR, AKAIN1, ALOX12B, ALOXE3, AMOTL1, ANAPC1, ANGPT1, ANKRD1, ANKRD11, ANKRD46, ANXA2, ANXA6, ANXA8, AP2S1, APOBEC3H, APOLD1, ARHGAP32, ARHGAP33, ARHGAP35, ARHGEF15, ARHGEF25, ARID1A, ARID1B, ARID3A, ARSA, ASAP1, ASIC2, ASPSCR1, ATF3, ATP11A, ATP2B1, ATP6AP2, ATP8A2, ATXN7L3, AZIN1, BAHCC1, BAIAP2, BARX2, BATF3, BAZ2B, BBX, BCAN, BCL2L11, BCOR, BEGAIN, BICRA, BLOC1S4, BMPR1A, BMPR1B, BTBD3, C1orf35, C1orf56, C2orf42, C3orf62, CACHD1, CACNA1B, CACNA1E, CACNG5, CAMSAP1, CAMTA1, CAPRIN1, CAPZA2, CARMIL1, CARS1, CASKIN1, CASZ1, CBX4, CBX6, CBX7, CBX8, CCDC28A, CCDC69, CCDC88C, CCL2, CCNI, CCSAP, CD320, CD4, CD47, CDC42, CDKN1A, CDKN1C, CDS2, CEBPB, CELF5, CELSR1, CERS4, CFL1, CHADL, CHAMP1, CHD9, CHGB, CHRNB4, CHRNE, CHUK, CIMIP5, CIRBP, CISH, CLCC1, CLDN9, CLIP4, CNTNAP1, CNTNAP3B, COBL, COL4A1, COPG2, COX20, COXFA4L2, CPAMD8, CPLANE1, CPN2, CPNE2, CPNE7, CRAMP1, CROCC, CRTAM, CRTC3, CRYAA, CRYL1, CTIF, CTXN1, CXXC5, CYB5R3, CYRIB, D2HGDH, DACH1, DAOA, DAZAP1, DBN1, DCAF1, DCLK1, DDX23, DENND11, DHRS3, DHX15, DHX30, DIO3, DIPK1B, DLGAP1, DLK1, DNAJC5, DNASE2, DNMT3A, DOCK1, DOCK5, DOT1L, DPEP1, DPYD, DRC8, DUS3L, DUSP14, DUSP16, DUX4, EBF4, ECPAS, EDNRB, EEF1A2, EHD2, EHMT1, EIF4G3, EIF4H, EMD, EML1, EPHB2, EVL, EXOC3, EXOSC2, F2RL3, F8, FAAP20, FAM117B, FAM163A, FAM20C, FAXDC2, FBRSL1, FBXL4, FKBP5, FLOT2, FOCAD, FOSB, FOXB1, FOXD4L1, FOXL2, FOXP1, FRG2, FSCN3, FTCDNL1, FUNDC2, FXN, FZD3, GADL1, GALM, GALNT9, GARIN4, GAS6, GAS7, GATA1, GATA2, GATD3, GCLM, GDF11, GJB6, GK5, GLIS2, GLRX5, GMFG, GNB5, GOLM1, GPCPD1, GPD2, GPR183, GPR20, GPR68, GPSM2, GPX3, GRAMD4, GRB10, GRB2, GRHL3, GRIN2D, GRK1, GRWD1, GSTP1, GTF2I, GTF2IRD2B, H1-7, H2BC12L, H3-3A, HACD4, HADHA, HADHB, HAS2, HELB, HEMK1, HES1, HIP1, HIVEP2, HK3, HMGA1, HMGB1, HMOX1, HNRNPLL, HNRNPU, HOOK2, HTT, HUNK, HVCN1, ICAM3, ICOSLG, ID2, IDH2, IER5, IFI16, IFIT5, IFNLR1, IFT140, IFT81, IGF1R, IKZF4, IL27RA, INO80D, INTS10, INTS6, IRAK3, IRF2BP2, IRS2, ITGB6, ITGB7, JMJD8, JUNB, KANK2, KANSL1, KATNAL1, KBTBD11, KCNF1, KCNIP2, KCNN1, KCNU1, KDELR2, KDM2B, KDM8, KHDRBS3, KHSRP, KIAA0232, KIF5C, KIRREL1, KISS1R, KLC3, KLF10, KLF17, KLHDC10, KLHL27, KRTAP5-5, KRTAP5-6, L3MBTL2, LAG3, LARP1, LDB3, LGALSL, LGMN, LIAT1, LLGL1, LMNB1, LPIN1, LPL, LRFN1, LRRC37A, LSM11, LTBP4, LY75, LYL1, LYPD6B, MAB21L1, MAGEF1, MAN2B2, MAP10, MAP3K2, MAP3K21, MAP3K4, MAP4, MAP4K2, MAPK6, MAPKAPK2, MARCHF10, MARCHF7, MAST2, MATN1, MAX, MCF2L, MDFIC, MEIS1, MEIS3, METRNL, MEX3D, MFSD1, MGLL, MICU2, MIDEAS, MIDN, MIER2, MINK1, MKNK2, MOB3A, MTA3, MUS81, MVK, MXI1, MYB, MYBL2, MYH9, MYO5C, MYOM2, MYOZ3, MYT1, NAA16, NAA35, NACC2, NBEAL2, NBPF1, NCF1, NCOA6, NCOR2, NDST1, NDUFS1, NECAP2, NENF, NES, NEURL1, NFAM1, NFIC, NFIX, NHSL1, NINJ2, NIPBL, NKAIN1, NKD2, NKX3-1, NOL4L, NOTCH1, NOTUM, NPBWR2, NPS, NPTX2, NR4A2, NRG1, NRTN, NSUN5, NTMT1, NTNG2, NTPCR, NUCKS1, NUMBL, NUP58, NXPH2, OGA, OGFR, ONECUT3, OR10AD1, OR1F1, OR2K2, OR4F17, OR4F21, OSBPL5, P2RX3, PALM3, PAM16, PANX2, PARD6G, PBX2, PCBP1, PCGF5, PCMTD2, PDE4B, PDLIM5, PDS5B, PDXK, PELI1, PELI3, PEX14, PHIP, PHOSPHO1, PHYKPL, PIK3CB, PIP4K2B, PKMYT1, PLA2G2C, PLA2R1, PLEC, PLEKHF2, PLEKHG7, PLEKHH3, PLEKHO2, PLPP2, PLPP7, PLPPR2, PLPPR3, PMFBP1, POLR3K, POMC, POU2F1, POU4F1, PPARA, PPIAL4A, PPIF, PPP2R2C, PPP2R2D, PPP6R3, PRDM12, PRDM15, PRDM7, PRKCA, PRKCZ, PROKR2, PRPSAP2, PRR7, PRRC2B, PRSS36, PRSS8, PSAPL1, PSD2, PSMB2, PTBP1, PTBP2, PTCD2, PTCH1, PTK7, PTOV1, PTP4A3, PTPA, PTPRU, PTRH2, PTX3, PUM1, PVALEF, PYHIN1, QPRT, QSOX2, QTGAL, R3HDM4, RAB44, RABL2A, RAI1, RARG, RASA3, RASAL3, RAVER2, RBL2, RBM22, RBMS1, RCC1, RCVRN, RERE, RGCC, RGS12, RGS19, RILPL1, RIMKLB, RIN3, RIPK4, RIPOR1, RIPOR2, RND1, RNF144A, RNF19A, RNF223, RNF34, RNF6, RPH3AL, RPL10, RPS14, RREB1, RSL1D1, RTL1, RXRA, SAMTOR, SASH1, SATB2, SCAF4, SCAMP5, SCAPER, SCARB1, SCGB1C2, SCHIP1, SELENON, SELENOO, SERF1A, SERPINB1, SERPINB9, SERPINE3, SETX, SGIP1, SH3PXD2A, SHISA2, SIAH2, SIK1, SIN3A, SLC22A31, SLC25A19, SLC25A33, SLC25A37, SLC2A4RG, SLC38A10, SLC45A1, SLC6A6, SLC6A9, SLC7A1, SLC8A1, SLC8A2, SLITRK5, SLX9, SMARCB1, SMN2, SMNDC1, SMURF1, SNAI1, SNTB1, SOX13, SPACA6, SPAG9, SPDYE5, SPIN1, SPOPL, SPRED2, SPSB1, SRCIN1, SREBF1, SRF, SRI, SRPK2, SRSF6, SSBP4, SSR1, SSRP1, ST6GALNAC6, STAU2, STEAP4, SUV39H1, SYNE3, SYNGAP1, TANC2, TARBP1, TBL1XR1, TCF20, TCF3, TDRD5, TEAD3, TENT4B, TET3, TFAP2E, TFAP4, TFF3, TGFB1, TGFBR2, THUMPD2, TIGD3, TIPARP, TJP2, TLR10, TM9SF2, TMEFF1, TMEM130, TMEM158, TMEM168, TMEM178B, TMEM209, TMEM242, TMEM255B, TMEM268, TMEM45A, TMEM63B, TNFRSF6B, TNIP1, TNRC18, TNS2, TOB1, TOM1, TOMM20, TOR1AIP2, TRAF7, TRAPPC10, TRAPPC5, TRIB2, TRIM73, TRIM74, TRIM8, TRIP13, TRPV4, TUBD1, TUT4, TVP23B, TXLNA, TYK2, UBAC1, UBASH3B, UBE2D1, UBE2E1, UBE2N, UBE2V1, UBL3, UBXN10, ULK3, UNC119B, UNC5A, UNC93B1, URGCP, USP4, UST, VAMP3, VEGFA, VEZF1, VKORC1L1, VPS13D, VPS8, WDR5, WIZ, WNK1, WNT7B, WRN, YY1, ZBTB2, ZBTB9, ZC3H7A, ZDHHC11, ZDHHC20, ZEB1, ZFAT, ZFHX3, ZMIZ1, ZNF148, ZNF213, ZNF217, ZNF366, ZNF395, ZNF41, ZNF438, ZNF488, ZNF595, ZNF596, ZNF652, ZNF703, ZNF710, ZNF778, ZNF787, ZNG1F, ZSWIM8

Column: mmc3.xlsx-Table_S3-Unnamed_11
Genes (577): AATF, ABCA5, ABHD15, ABI2, ABR, ABTB1, ACTG1, ADAM9, ADAMTSL4, ADCY3, ADGRL1, ADSS1, AGO4, AGPAT3, AGRN, AK4, ALOX5, ALOX5AP, AMIGO1, ANKRD13D, ANKRD9, ANP32E, ANXA8L1, AP1S2, AP2A2, AP5S1, APLP2, ARHGAP23, ARHGAP5, ARHGDIA, ARID4A, ASH1L, ASIC1, ASPHD2, ASXL2, ATF1, ATG9A, ATP11A, ATRN, ATXN7L1, AUTS2, B4GALT2, BAG3, BCL2, BCL3, BCL7B, BID, BMP1, BMPR1A, BRD2, BRD3, BRF1, BRI3, BSG, BTBD1, BTBD9, C2CD5, C9orf72, CABIN1, CABLES2, CALM3, CAMK1D, CAMK2G, CAMK2N2, CAMKK2, CAPN1, CAPZB, CARD10, CARM1, CBX2, CBX7, CCDC85C, CCDC92, CCNE2, CCSER2, CD320, CD55, CD83, CD99L2, CDC37, CDK19, CDK2AP1, CDK9, CDNF, CDT1, CDYL2, CEP170B, CEP19, CERS4, CHAMP1, CHD2, CHD4, CHD6, CHIC2, CHRNA7, CHST10, CHTF18, CIC, CLK4, CMIP, CMTM3, CNOT6L, COG1, COMMD3, COP1, COQ8B, COX20, CREBBP, CRIP2, CRTC1, CSNK1G2, CTBP1, CTSB, CUTC, CUX1, DAP, DBN1, DBNDD1, DCUN1D1, DEK, DENND4C, DENND6B, DHX15, DIPK1A, DIPK2A, DISC1, DIXDC1, DNAJB6, DNAJC14, DNMT3B, DOC2A, DOCK3, DOCK6, DOHH, DRC4, DTNB, DVL1, DYRK1A, DYRK2, ECE1, ECHS1, EED, EFHD2, EHMT1, EHMT2, EID1, EIF4A3, ELF4, ELK4, EML3, EML4, ENOX1, EPHB4, ERFL, ERMAP, ETNK2, ETV4, EVL, EXOC6, EXTL3, EZH2, F2R, FADS2, FAM124A, FAM20B, FAM234B, FASN, FBXL22, FBXO11, FBXO21, FBXO42, FCHSD2, FGF7, FGFRL1, FHL1, FIZ1, FNBP1, FOSL2, FOXC1, FOXN3, FOXO3, FSTL3, FZD7, G3BP1, GAMT, GAP43, GATAD2A, GBGT1, GEMIN4, GGT7, GINM1, GLUD1, GMEB2, GNA11, GNA13, GNAQ, GNAS, GNB1, GOLGA1, GPR161, GPRIN1, GPSM1, GRHL1, GSE1, H3-3A, HAPSTR1, HBEGF, HDIP1, HECTD2, HIC2, HIPK2, HIVEP1, HM13, HMGCR, HMGN1, HNRNPL, HP1BP3, HPGD, HRAS, HSD11B2, HSPA1B, HSPG2, ICA1L, IGSF8, IKZF2, IL10RA, ILF3, ING5, INHBC, INSIG1, INSR, INTS13, INTS6, IRF2BP2, IRS1, IRX5, ITGB1, JADE1, JARID2, JAZF1, JUN, JUND, KAT6B, KBTBD11, KCNJ2, KCTD15, KDM2A, KIAA0319, KIF17, KIF1C, KIFC3, KLF10, KLF16, KLHL23, KLHL25, KMT2A, LAMA3, LAMP1, LAP3, LEPROTL1, LETM1, LFNG, LGALSL, LHX4, LRFN3, LRFN4, LRIG1, LSM14B, LYPLA1, LYPLAL1, MACIR, MAGI3, MAML3, MAP2K7, MAP3K10, MAPK12, MAPK8, MARK2, MARK4, MATR3, MAZ, MBD3, MED26, MEF2C, MEIS2, MEMO1, METAP1D, METTL9, MEX3B, MGLL, MIER1, MKNK2, MLLT10, MPRIP, MPST, MRFAP1, MRGBP, MRPL14, MRPS6, MSI2, MSL1, MSL3, MTCH2, MX1, MYB, MYCL, MYL9, MYO1C, MYO9A, NAB1, NCKIPSD, NCOA2, NCOR2, NEK6, NELFCD, NF2, NFATC1, NFIC, NFIX, NFKB1, NME4, NR1D2, NR2F6, NR4A1, NR4A3, NSD1, NT5DC2, NUDT3, NUP210, ODC1, OGDHL, OTUD1, OXSM, P4HB, PACS1, PACS2, PACSIN3, PAK1, PALD1, PALM, PALM3, PAOX, PARD6B, PARP8, PATZ1, PCBP1, PCBP4, PCED1A, PCIF1, PDIK1L, PER3, PFN1, PGAP6, PGGHG, PHC1, PHC2, PHF1, PHF10, PHF21A, PIGF, PIK3AP1, PKN1, PLXNA3, PNMA2, PODXL2, POLA2, POLR2L, POM121, PPARA, PPDPF, PPP1R13B, PPP2R5A, PPP3CA, PPP4R1, PPP4R4, PPP6R2, PREP, PRKCE, PRMT1, PRR12, PRR5, PRR5-ARHGAP8, PTAR1, PTPRA, PUSL1, PWWP2B, PXN, QRFP, RAB11FIP3, RAB20, RAB33A, RAB3A, RAB6A, RAC3, RALGDS, RAN, RANBP6, RASA4, RASA4B, RASGRP2, RASSF1, RBFOX2, RBM38, RCAN3, RCC2, RCOR1, RCOR2, REST, RETREG1, REV1, RFX1, RHNO1, RHOA, RNFT1, ROCK1, ROCK2, RPL14, RPRD2, RPS6KA5, RRAGD, RRM2, RTP5, RUNX3, RXRA, S100P, SAFB, SAMD1, SAP130, SAP30, SCAMP4, SCN8A, SEC14L1, SEPTIN3, SEPTIN5, SEPTIN6, SEPTIN9, SERF1A, SERTAD2, SETD1A, SF1, SFR1, SFXN1, SH2D6, SH3GL1, SHKBP1, SIAH1, SIAH2, SIPA1L3, SIRPA, SKIL, SLC17A5, SLC25A10, SLC25A11, SLC39A13, SLC66A3, SLC67A2, SLK, SLX4, SMAD2, SMAP2, SMARCA4, SMARCD3, SNX12, SOCS3, SOD2, SOX12, SOX4, SP1, SPART, SPCS3, SPDYE16, SPEN, SPSB1, SREBF1, SRRM2, SRSF1, SSBP3, SSH1, ST8SIA1, STAT5A, STK24, STK3, STK32C, STMN1, STRN4, STYK1, SUMO3, SUSD4, SYNCRIP, TACC1, TAF5L, TBC1D16, TBC1D3, TBCD, TBL1XR1, TBL2, TDG, TESK1, TEX264, TFDP1, TGFB1I1, TLK1, TLK2, TMCC1, TMEM106C, TMEM170B, TMEM185B, TMEM250, TMEM266, TMOD1, TMTC4, TNK2, TOP6BL, TOX2, TP53BP2, TPP2, TRAF2, TRAF3, TRIB2, TRIM33, TRMT61A, TRPM1, TSHZ3, TSPAN5, TSPAN9, TXN, UBE2I, UBE2Q1, UBE3C, UBTF, UGCG, UHRF1, UQCR11, USF2, USF3, USP10, USP3, USP32, USP34, USP4, VAPB, VAV2, VEGFA, VOPP1, WAC, WDR45B, WNT10B, XYLT2, YBX1, YEATS2, YPEL1, ZBTB1, ZBTB12, ZBTB14, ZBTB18, ZBTB42, ZBTB7A, ZDHHC9, ZFAND3, ZFAND6, ZFP1, ZFP91, ZNF197, ZNF213, ZNF219, ZNF236, ZNF382, ZNF512B, ZNF516, ZNF592, ZNF641, ZNF652, ZNF746, ZNF800, ZNF84, ZYG11B, ZZZ3
